Paper: PMC9123670
Gene lists read by software from the paper's tables and supplementary files (Rummagene). Names were converted to human gene symbols, whatever the organism studied; row order is not kept.

Column: 12864_2022_8527_MOESM4_ESM.xlsx-Table_S4-Unnamed_4
Caption: total of four TFs were identified including ESRRA (NES = 8.317), RXRA (NES = **4**)  Additional file 4: Table S4. RSGs transcription factor analysis
Genes (23): ATF2 BCL3 CTCF EP300 ESR1 ESRRA FOS FOSL1 FOXP2 GATA3 JUN JUND MAFK POLR2A RAD21 RCOR1 RXRA SIN3A TAF1 TAF7 TCF12 TEAD4 ZBTB33

Column: 12864_2022_8527_MOESM7_ESM.xlsx-Table_S6-Unnamed_1
Caption: candidate genes related to meat quality traits from RSGs and co-expression genes (Additional file **7**)  Additional file 7: Table S6. The summarize of candidate genes related to meat quality traits in longissimus lumborum, chuck, neck, rump and tenderloin beef cuts
Genes (90): ABCD1 ACAA1 ACADM ACADS ACOT8 AGPAT2 ALDH2 ALKBH7 ANKRD23 APOE ARL2 BLOC1S1 BLVRB CA3 CANX CDC37 CISH CNBP CNN1 COX7A1 CPT2 CRIP2 CUL3 DHRS11 DHRS4 ECSIT EEFSEC FABP3 FABP4 FLII GADD45GIP1 GAPDH GOT1 GPX1 GPX4 GRPEL2 HDHD3 HSPB7 HYPK IDH3A IVD KBTBD12 KGD4 LIMS2 LPL LYRM4 MACROD1 MCAT MECR MRPL16 MRPL38 MRPL52 MRPL54 MRPS26 MRPS34 MT-ATP8 MYH1 MYL12A MYL2 MYL3 MYL6B MYLK MYOZ2 NDUFA12 NDUFA3 NDUFB6 NDUFS1 NRBP1 OTUD1 PHPT1 PNKD PPP1R14A PPP4C PSMC3 RAMP2 RCHY1 RNF181 SCD SLIRP SMAD5 SNTA1 SNX15 SUMO1 TMEM160 TNNI1 TNNT1 TPM1 TPM3 UQCC2 YBEY

Column: 12864_2022_8527_MOESM2_ESM.xlsx-Table_S2-Unnamed_1
Caption: we identified a total of 80 RSGs in 4511 genes (ranging from 3045 to 41**2**)  Additional file 2: Table S2. Identification of region-specific genes (RSGs)
Genes (79): ACADM AGPAT2 ANKRD23 APOE ATF3 ATP5MJ CA3 CISH COL3A1 COX7A1 CRIP2 DGCR6L DHRS7C EEF1A2 EGFL7 FABP3 FABP4 FHL1 FLII FMOD FXYD1 GAMT GMPR GOT1 H2AC6 H2BC5 HIGD1B HOXD9 HSPB7 HYPK ID3 IDH3A IFITM3 INAFM1 KBTBD12 KLHL31 LIMS2 MACROD1 MFGE8 MRPL33 MT2A MYH1 MYL12A MYL2 MYL6B MYOT MYOZ2 NDUFA12 NDUFS1 OTUD1 PITX1 PLAC9 PLEKHM2 PLN PLPP3 PPP1R14A PSMC3 RAMP2 RPL10A RPL30 RPL36A RPL36AL RPS15 RPS19 S100A4 S100B SELENOO SHISA4 SPINT2 SPX SYNC TEN1 THBS1 TMEM11 TMUB1 TP53INP2 TPPP3 UBE2V1 UBXN1
